Paper: PMC10866872
Gene lists read by software from the paper's tables and supplementary files (Rummagene). Names were converted to human gene symbols, whatever the organism studied; row order is not kept.

Column: 41598_2024_53299_MOESM2_ESM.xlsx-Supplementary_Table_1-Unnamed_1
Genes (338): A1BG, ABCB1, ACAA2, ACE, ACP2, ACP3, ADARB1, ADGRF1, ADGRG1, AFDN, AFM, AGT, AHSG, AMBP, ANPEP, ANTXR1, AOC1, APAF1, APCS, APOD, APOF, APOH, ARHGEF2, ASAH1, ATP6AP1, ATRN, AXL, AZGP1, AZU1, BGN, BSG, BST1, BTD, BTN2A1, C1RL, C3, C7, C9, CADM1, CADM4, CCN3, CD14, CD163, CD177, CD200, CD27, CD276, CD33, CD44, CD55, CD59, CD7, CD84, CDH1, CDH13, CDH2, CDH6, CDHR2, CDHR5, CEACAM1, CEACAM5, CEACAM6, CEACAM8, CETP, CFB, CFH, CFHR1, CHL1, CILP, CLEC4G, CLMP, CLTC, CLU, CNTFR, COL15A1, COL18A1, COL1A2, COL3A1, COL6A1, COL6A3, CP, CPB2, CPE, CPM, CPN2, CPVL, CR1, CSF1, CSF1R, CTSA, CTSB, CTSC, CTSD, CTSZ, CUBN, CUL3, DDTL, DMD, DNASE1, DNASE2, DNER, DOCK8, DPEP1, DPP4, DPP7, DSC2, DSG2, DUOX2, EFNA1, EFNB1, EGF, ELANE, ENG, ENPEP, EP400, EPRS1, EPS8, EPX, ESAM, F12, F2, FAM174A, FBLN1, FBLN2, FBLN7, FBN1, FCGBP, FGFR1, FGG, FLG2, FN1, FREM2, FUCA1, FUCA2, FUS, FYB1, FZD4, GAA, GALNS, GGT1, GGTLC2, GINM1, GK2, GLB1, GMPPA, GNS, GP2, GPNMB, GRN, GUSB, HEG1, HEXA, HMCN2, HNRNPAB, HP, HPX, HRG, HRNR, HSPG2, HYDIN, ICAM2, ICOSLG, IFI30, IL18BP, IL2RA, IL6ST, IQGAP1, ITGA9, ITGB1, ITM2B, ITPR2, JAM3, JCHAIN, KIAA0319L, KIAA1549L, KIRREL1, KL, KLK1, KLK11, KNG1, KPNB1, KRT1, KRT7, L1CAM, LAIR1, LAMC1, LAMP1, LAMP2, LATS1, LBP, LCAT, LCN2, LGALS3BP, LGMN, LMAN2, LMBRD1, LOX, LRG1, LRP1, LRP2, LRRC15, LRRC19, LRRIQ1, LRTM3, LSAMP, LTBP2, LTBP4, LTBR, LTF, LUM, LYVE1, MAN2B1, MAN2B2, MAP3K19, MCAM, MEGF8, MELTF, MET, MFAP4, MGAM, MIA3, MME, MMRN1, MMRN2, MPO, MRC2, MTHFD1, MUC1, MUC6, MXRA5, MXRA8, MYH13, MYO1F, MYO6, NAGLU, NAPSA, NBL1, NCOA2, NCR3LG1, NCSTN, NEGR1, NEU1, NHLRC3, NID2, NOLC1, NOTCH3, OLFM4, OPCML, ORM1, ORM2, OSCAR, PABPC1, PCDH1, PCLO, PDCD1LG2, PGLYRP2, PGM1, PI16, PIGR, PIK3IP1, PIP4K2A, PKD1L3, PKP1, PLBD2, PLD3, PLTP, PPP2R3A, PPT1, PPT2, PRCP, PROCR, PRR14L, PSAP, PSMA1, PTGDS, PTPRG, PTPRJ, PVR, PYGL, QPCT, RIF1, RNASE1, RNASE2, RNASE6, RNASET2, ROBO4, ROR2, SCUBE2, SEC16A, SERPINA1, SERPINA3, SERPINA5, SERPINA6, SERPINA7, SERPINC1, SERPIND1, SERPINF1, SERPING1, SETX, SGSH, SIAE, SIRPA, SLC12A1, SNX29, SOCS5, SORT1, SPARCL1, SPPL2A, STK24, TET2, TF, THBS1, THY1, TIMP1, TJP2, TLN1, TMPO, TNC, TNFRSF11A, TNS4, TPP1, TSPAN1, TTLL4, TTN, TWSG1, TYRO3, UMOD, UNC80, VASN, VCAM1, VDAC2, VNN1, VTN, WFDC2, XPO1, YIPF3, ZMYM6, ZUP1
